Paper: PMC4227734
Source: Rummagene, which extracts columns of genes from supplementary tables. Genes are given as human symbols even where the study used another organism, and not in the table's order.

Column: pone.0112218.s003.xlsx-Sheet1-Unnamed_1
Caption: model and likelihood ratio test identified 143 PSGs (P<0.05) along the P. vlangalii lineage (**Table S3**)  List of positively selected genes along the high elevation P. vlangalii lineage. (XLSX)  Click here for additional data file
Genes (132): SH3PXD2A TAFA2 RNF10 MB SLC39A14 CLN5 RAB11A UCHL3 MTERF2 HNRNPLL NISCH PPP2CB FBXO40 UHRF2 OGDHL SMC4 CDHR1 NUP85 RAPGEF6 ADAM17 PUM1 SARAF PLEKHD1 CSPP1 MEF2A LEMD3 MICU1 DHRS12 MPHOSPH10 RNF126 CCSER2 HSP90B1 WIPI2 STN1 FGF19 TMEM248 ANLN TUBA3D PDK3 FARP2 TARBP1 WDFY1 CRYBG3 VCPKMT FRMPD4 ATP10B ACACB ALG8 DNM2 MACROH2A1 ARHGEF6 POLK GMIP ATF6 SLC27A6 ACMSD TM4SF18 RBM5 CEP162 KLHDC10 PROS1 OTUD4 SLC7A1 SACS TMEM177 INPPL1 SACM1L DUSP16 DARS1 PCYT2 WBP4 CDKN2C VSX2 PRICKLE1 KATNAL1 APOB ADCY9 SOS1 GPR63 SF3B3 MRPL3 TMEM119 MYOF SCAI NIFK MYO3A CCDC88C TECPR1 PAQR3 EEA1 ECT2 CSE1L NR2E1 RTN1 NUP107 SH3RF3 FHIP1A IL1RAP MAML3 MTUS1 RABEPK MIA3 ERBB2 SH3RF1 MGAT4C DAAM2 RMDN3 EGF HDAC2 USP54 UBR5 CHEK1 THOC3 CIB3 KMT5B PPIL2 RABEP1 PTPRG PGM2 KLHL30 MPHOSPH8 GRK6 MGAT4A RPS2 TSLIG3A PXDN YARS1 CLTCL1 GDPD4 STK40 FNDC3A MYO1B
